Source: Rummagene, which extracts columns of genes from supplementary tables. Genes are given as human symbols even where the study used another organism, and not in the table's order.

Genes (1893): LETM1, BUB1, PNPT1, EAPP, NUS1, GAR1, FXN, GEMIN7, BUB3, NUP50, PPAN, PFDN2, EIF2S1, RPL3, MRPS31, TAF1D, DONSON, CTDNEP1, EIF2S2, NCBP2, MTOR, DSN1, THOC2, RPL31, SHQ1, SKA1, NFS1, BNIP1, URB1, TRA2B, PRELID1, DHX8, RPSA, NDUFB10, UBE2M, PYURF, CCDC12, PAXBP1, CTR9, DAD1, RRP15, SETD1A, RAE1, FDPS, DDX6, MIS18A, KANSL2, DHX15, ANAPC1, XPO5, RPL28, EXOSC5, ALYREF, MCM3, HNRNPM, CDC27, MBTPS1, ACTB, GPR61, CDC25A, HEXIM1, FAU, RACGAP1, COG8, NRBP1, NAA20, OGT, NAA30, MRPL55, DBF4, ORC6, MT1E, POLD3, PAICS, SLC25A3, SF3B2, ADAT3, PRC1, MCL1, NDUFAF4, SBNO1, NSUN4, ANAPC4, PDAP1, SMARCE1, PCBP2, SENP6, CHORDC1, FBL, POLR3F, INTS6, MAP1LC3B, ANAPC2, HAUS4, TSG101, KTI12, SNU13, HSPA5, NUP88, CSTF1, NCAPH2, MED27, ZCRB1, ATP6V1D, PRCC, CCNL1, ORC1, UBA5, GEMIN4, CNOT2, ACTG1, PPAT, TRAPPC4, KMT5A, GATAD2A, DRAP1, GINS1, AFG2B, RACK1, RPP21, PSMB7, DHX9, CIAPIN1, CCT2, EIF3M, SUPT4H1, SLU7, TRNT1, MEPCE, VPS33A, LSM4, NDUFAF8, IK, CD8B, PABPC1, VPS37A, NDUFAF3, SUPV3L1, COPB1, METTL3, RPL23, SUMO2, PKMYT1, SRCAP, EEF1A1, DDX23, GPS1, ANKLE2, COPA, PSME1, AATF, ESF1, MED28, TXNL4B, SMG1, RPL9, WDR5, BCCIP, CTDP1, RMI1, ZNF468, VARS2, COX17, MRPL16, CCT8, ISY1, TAF1, DHPS, CHMP7, INO80B, DHX33, TIMELESS, RPL17, SART1, SRPRB, PDCD2, RPL10A, CDC16, PSMB2, PNKP, GTF2H2C, TRRAP, POLD1, NRF1, NUTF2, ATP6V1F, POM121C, PSMD3, CLCC1, GMNN, PRPF38B, SOD1, CHMP4B, MRPL4, SMR3B, VTI1B, LRRC37A3, RFC5, NASP, EIF1AX, NAPA, SMARCA5, UBE2I, GINS2, CMPK1, NUP62, UBL5, MSTO1, RPAP2, UTP11, HNRNPK, METTL17, ZNF676, CDIPT, SF3A3, PRPF8, SKA2, WDR82, PSMA5, GTF3C5, ETF1, AAMP, WDR55, MRPS6, COX5B, CCT4, SDE2, LSM3, AK6, NUP85, SRRM1, METTL1, ESPL1, POLR1A, ABT1, HMGCS1, FOXD4, CFC1, PDCD11, AHCY, TOMM22, SRBD1, ACLY, TTC1, BRD8, HARS2, C1QBP, DCTN3, SOWAHC, MRPS14, ARMC7, TONSL, FECH, CAPZB, TUBGCP4, DNAJA3, MRPL27, UXT, ATP6V1E1, CENPT, RBMX, TBP, PSMG2, POU5F1B, LAMTOR2, PLRG1, INTS5, PRP4K, DDA1, TXNL4A, RSL1D1, MARS2, SAP30BP, TRAPPC11, SNAPC2, RBM14, TANGO6, INCENP, PA2G4, EIF1AD, LSG1, EIF3H, SURF6, PTPMT1, POLR2D, HEATR1, TFB2M, ARGLU1, RPLP1, ELAC2, UBTF, IGBP1, MRPS23, CHCHD4, UBE2N, RAB6A, GPN1, UTP18, TBCC, RASA4, OIP5, GOSR2, UQCR11, UROD, PGD, MED20, PLK4, HCFC1, MRPL36, DHX37, HAUS1, RPL13, TSFM, PLK1, TAF13, UBR4, DPH3, EXOC2, TBL3, CTNNBL1, SNAPC5, CWF19L2, TAF1A, CHMP3, YEATS2, GTF2H1, WNK1, MED21, HYPK, MRPL37, COG3, NFKBIE, SPOUT1, TEX10, TTK, UTP14A, RPL23A, NEDD1, PPP1R7, NAT10, RPF2, SPRTN, ATP6AP2, IPO7, NOC2L, DOHH, POLR1B, TAF5, SCFD1, MCM2, RPL19, NOB1, MT1H, MEAF6, NCAPG, KAT5, TMEM258, LCE5A, SNRNP200, ZBTB17, SCYL1, DMAP1, SNW1, PHAX, COX7C, RPL35, POLE2, RPL4, MRPL17, MRPS27, GRB2, LUC7L3, DNTTIP2, MPHOSPH10, BUD13, RABGGTB, NUBP2, TCOF1, UPF1, PPP2R3C, WDR36, GPATCH1, NUP160, LIN54, PPP4R2, SRSF11, EIF4B, KDM8, SNRPB2, AURKAIP1, MAU2, HMGCR, PIK3C3, CCDC59, EIF2B5, SF1, C19orf53, RPL27A, SPCS2, TCF7, CDC42SE1, RPS11, BCL2L1, TTC4, SMG5, MAD2L2, NDUFA13, RPL6, NSMCE2, THOC1, MED26, PRRC2A, NDUFS8, COG4, KANSL1, SRSF6, LRPPRC, PSMB4, CLTC, ELP2, PSMC1, AFG3L2, MAGEA6, SCAP, TICRR, ERCC3, BTF3, SEC61A1, BRD4, LCE1A, KPNB1, ACIN1, CDC45, CCDC107, DUT, DIS3, VPS18, NCAPD2, LSM2, TMA16, ZRSR2, ZNF492, CENPC, RBM48, PSMD7, HSPA8, CHMP5, ANAPC15, RPS25, GLRX5, WDHD1, SRF, NDUFA11, RPS27A, RPS24, COQ4, RPAP3, HUWE1, DDX56, SSRP1, MCM6, CENPE, ORC4, GABPB1, NUP58, RPS20, ARID2, TFIP11, SRP19, ZRANB2, CCT3, RPL38, ATP6V1G1, CLNS1A, CEP192, MIS12, MRPS25, PRELID3B, ICE2, SNRPD1, VCL, YRDC, BUD31, EIF2B2, TPRKB, RPL22, INTS4, ATP6AP1, TUBA1C, NSMCE3, SNRPE, RBM28, LYRM4, GEMIN8, DIMT1, PSMD12, KRR1, NACA, TINF2, USP9X, SGO1, PRKRA, WAC, PPP1R12A, NSL1, ALG1, CLSPN, NOL9, MED8, RPLP2, EXOSC6, GTF3C4, GINS4, UTP6, MED4, PPP1R8, NOM1, DNAJC8, SNRNP40, ZNF730, UQCRH, WDR74, HSCB, GUK1, SPATA31A6, XRN2, RPL35A, ZNF574, TBCA, PTPA, CFL1, RPL7A, CDT1, RPL13A, PPIE, PGS1, RPS21, CDC5L, PFDN5, SMNDC1, CENPW, GTF2H2, RPS15A, DDX1, MCMBP, PPP1R15B, ELP6, RRP12, DPAGT1, MED22, POLR2E, POMP, RTF1, PFDN6, RBBP4, POLD2, PHB1, CNOT9, PRMT5, ATF4, RAD9A, TCERG1, BIRC5, TPI1, GTF2F2, CHMP2A, RRP7A, TLK2, NVL, PAF1, EIF3L, POLR2G, ELP3, RPL12, SUPT5H, RAN, RNF113A, SDHC, PMPCB, RBM19, ACTR6, CINP, NDOR1, CENPA, HMGA1, GCN1, CNOT3, BANF1, TELO2, MNAT1, RFC1, CUL3, COX7B, TRMT112, TCP1, SGF29, ZNHIT6, BCS1L, RFC3, MOB4, NAA10, MVD, RHOQ, NUP93, NOL12, COG2, KANSL3, CDC37, RPS10, RBM25, MDN1, OGDH, RNF20, USPL1, AFG2A, UBE2C, PCF11, ROMO1, IMP3, PPP4C, ALDOA, POLR3B, AURKA, SRRT, TOR2A, MRPL50, SAP18, CHCHD1, DCTN4, PRAC1, NELFCD, PSMG4, WDR18, RFT1, PDCD7, DDX52, DDX59, COG6, XRCC2, NDUFV1, CRCT1, COPS8, BRIX1, ZBTB35, LCE2B, SLC9B1, TOP2A, TMED10, MRPS18A, RFC4, NOP14, RTEL1, TRIM48, EIF4A3, TARDBP, RPS8, TMA7, VRK1, DDX47, CDK2, DNAJC17, WDR3, XRCC5, MRPL49, SNRPB, NUP98, UBA2, WDR75, WDR46, NAE1, METAP1, PSMC3, HSPD1, TAF2, MED30, VPS52, MRPL10, KIF14, CTU2, SMARCB1, TIMM44, ZBTB11, SKP1, MRPL39, RPL10, STRAP, PPIAL4G, RBBP5, NFRKB, ALG13, ACTR8, NUCLEOLIN, VPS72, BRF2, DNAAF10, BCAS2, NDUFB4, BANP, SNUPN, POP1, NUBP1, MRPL34, VPS25, TEN1, RCL1, CDC20, EP400, WDR83, ING3, RPL37A, ISG20L2, COPS5, DENR, RPS4X, UBE2L3, MBTPS2, NOP16, SARNP, CDK4, CHMP6, YEATS4, OXA1L, PRPF38A, RARS2, CDK12, ZNHIT2, NDUFC2, PAM16, NCAPD3, HIRA, PNISR, RIC1, GLE1, POLR2F, NAA15, UTP20, PPIA, KNL1, MRPL24, MCM3AP, RPS6, NAA35, SNRNP70, RBX1, RPL18, XRN1, PGGT1B, MRPL32, SFSWAP, PLA2G10, AIRIM, SEC16A, LAMTOR4, DYNC1H1, BORA, YY1, DCTN2, NPLOC4, RBMXL1, EXOSC10, CHTOP, NELFA, PRPF6, SNIP1, SLC35B1, LRR1, GABPA, FBLIM1, COX5A, PES1, COPG1, ATP6V1A, DCTN1, USP37, TNPO3, AQR, ARPC3, MRPL12, BPTF, MRPL14, PPP1CB, PSMC5, RPL21, SRRM2, VPS35, NSF, GFM1, LSM6, TMEM183A, MRPL35, TRAPPC8, SUGT1, ZCCHC9, RELA, NDUFB3, NDC80, PYM1, RNPS1, RIOK2, PRAMEF18, C9orf78, NUFIP1, ARFRP1, WDR33, DPY19L2, EIF2B3, DDX41, MOCS3, SMC2, NUP54, DYNLRB1, TAF10, NOP2, RCC1, LSM11, POLR3H, YKT6, MAD2L1, PSMD4, AQP7, OSTC, TPR, U2AF2, GEMIN2, RPAIN, SPDYE1, SAE1, POLR1E, SNRPD2, TUBGCP2, CDK9, PRPF3, SLC39A7, RANGAP1, PTPN11, DDX3X, HAUS5, NOL10, SNRNP35, CDC26, SPTLC1, POLRMT, SYF2, COX6C, THG1L, NDUFA2, SMG6, KDM2A, NUP43, NCKAP1, COPS6, GTF3A, C18orf21, GNL3L, NXF1, CNOT1, YPEL5, WARS2, HSPA9, PGK1, TTF1, CHAF1B, TRMT10C, TOE1, WDR1, CCNA2, DCTN5, DTL, HAUS2, TIMM10, PELO, BAK1, DHX16, VPS16, PGAM4, ABCE1, TIMM22, EIF3I, MRPS2, POTEM, RPL36, XAB2, TOP1, ATP2A2, IMPDH2, CELSR2, NDUFB7, NMT1, RPA1, RPL7L1, ZNF559, ATP6V0C, SNAPIN, RINT1, FCF1, PYROXD1, NAF1, USE1, RPS19, TFAM, MRPS28, GAK, DDX55, SRSF10, RPL15, NDUFS5, GMPPB, SPRYD4, TUBA1B, URB2, NCOA4, RPS28, FNTA, RSAD1, HYOU1, CCDC43, MRPL57, PELP1, SSBP3, RPN2, PCYT1A, NAA50, SART3, NUP205, TUBGCP5, SF3B3, SETDB1, PDPK1, CACNB3, LSM5, ELL, BCLAF1, NUP214, ECT2, POLR2I, BDP1, TRIAP1, PARS2, NDUFAF1, GNB1L, MYC, SPAG5, TRAPPC5, RBBP6, NUDC, NAA25, RPL14, COPS4, PRPF18, CTU1, RRP1, RPP14, RBM10, SLC7A6OS, PSMB6, STX5, RPL30, YPEL1, MRPS12, OSBP, UTP3, KRT8, INTS2, CAMLG, SUPT6H, PAFAH1B1, RAD21, THOC3, POLR2L, MSL1, COA7, YTHDC1, PCBP1, SF3A1, SRP72, ADSL, GEMIN6, SF3B5, EMC1, PGAM1, PSMC2, HNRNPL, INS, AGAP6, UTP15, PHB2, WDR12, TIPIN, CCDC174, CDC123, TRAPPC3, PUF60, FDXR, NDC1, TBCB, EMC4, MCM5, TAMM41, MANF, PSMB1, TBCD, CCDC86, TKT, RRAGA, NRDE2, FARSA, EIF2S3, NOP10, VPS54, ALG14, QRSL1, GTF2A1, MED17, PSMB5, TOMM20, VMP1, PSTK, TIMM29, MED1, TIMCC, EXOSC4, FIP1L1, SRP14, TTI2, MED31, CDC40, SNRNP27, RCC1L, AP2S1, SPC24, POP5, SRP9, HSP90B1, NLE1, ALX3, UBQLN4, NELFB, PSMA4, THOC7, PWP2, POGZ, IMP4, POLR1C, POLA1, NME2, NSA2, UQCRFS1, TADA2A, FNBP4, SNRNP25, ANAPC5, SCG5, XPO1, MRPL41, TAF6, SF3B1, TTF2, ATP23, ATRIP, NBPF3, MYBBP1A, NOL11, NPIPA5, EXOSC3, ATP6V1B2, ATP6V0D1, EIF4A1, HNRNPH1, PTMA, PREB, MRPL43, CEP85, PPP6C, ZNHIT1, SUDS3, ZNF407, FEN1, DDX5, IFITM2, EIF4G1, THOC5, BACC1, RSL24D1, LENG1, BRCA2, SEC61G, INO80, USP8, EIF3G, TIMM23, CRLS1, GNL3, VMA22, PPP2CA, GTF3C1, PRPF4, SKA3, ATR, JMJD6, MRPS7, CCNH, CUL2, MAX, TUBG1, TAF1B, NIFK, DDOST, GJA3, NFYC, CYC1, RPL36AL, PTK2, COPZ1, COX11, EXOSC9, UBA3, CHCHD2, PPP1R11, DCLRE1B, VPS51, POTEI, SMAGP, RNMT, KIF11, ABCF1, SYS1, TOPBP1, KLC2, KCNJ12, CTAGE9, TARS2, NGDN, DDX20, NDUFB8, CWC22, DHX38, CRNKL1, INTS15, NPM1, NDUFAB1, GTF2E2, EXOC1, SRP68, HS6ST1, RPE, DDX11, GON4L, ZFC3H1, XRCC6, NOC3L, RBMX2, TSR2, MRPS22, MRPS16, SPCS3, ATXN10, RPL5, COASY, GPN3, PSMD2, ZNF335, MRPS34, HAUS7, KRT86, EEF1B2, CKAP5, SLC3A2, GSDMA, HRK, EBNA1BP2, MRPS35, DNAJC11, DHX36, PHF5A, RAD51D, GRPEL1, POLR2B, RANBP2, ILF3, NDE1, ATP6V1H, SNRPF, CTPS1, LILRA6, LONP1, TUT1, GFPT1, MED6, SNRPG, EXOSC8, ZNF141, CDK7, TIMM8A, USP39, NIP7, DPH1, USP7, WBP1, SNRPC, ACTR1A, MRPS21, LAS1L, MLX, DDX42, MMS19, CENPL, SPC25, TPT1, SNAPC3, KLHL11, ISCA2, GPN2, RPS12, METTL14, CHEK1, RTTN, RNGTT, SARS2, MKRN1, CA5A, NOL8, UBB, MRPS24, NCBP1, CLK2, PDCD5, MED9, RMP64, ACTL6A, HAPLN2, SMC1A, PRMT1, HNRNPU, MED11, MRPS11, KCMF1, NOP58, MED29, MAT2A, TOMM40, EIF3E, WDR70, NOL6, SIN3A, WDR24, CENPM, CSTF3, FARSB, EXOC3, ORC5, IPO11, TRPM7, DBR1, URM1, EDC4, SMC4, NOP56, DDB1, KIN, CNN2, CEP131, AKIRIN2, NUDT21, STX18, VMA12, DNLZ, MCM7, CDC73, CCT7, RBM42, RPS23, TRAIP, TFRC, NOC4L, TAF8, RPS18, NFYB, COQ2, KRABD5, PWP1, BOP1, STARD7, DUXA, MLST8, SRSF3, KIF23, RTCB, BRF1, HGS, CCNB1, INTS1, GTF2B, PPRC1, MRPL58, NOP9, MRPS26, ANAPC13, CCND1, MRPL19, ARIH1, PTCD3, SASS6, POLR1G, KAT8, INTS8, RNF8, SUGP1, TRIM37, MASTL, POLR3C, WDR26, DNAJA1, FNTB, MRPS18B, AP2M1, PSMD13, TSEN2, TOP3A, EIF3B, ARPC4, EIF3D, RRM1, TSR1, RPS13, CCNK, MRPL53, MCRS1, TUBA3D, POLR2C, GTF3C2, UNC50, POLR2K, SYVN1, LCE2A, SYMPK, RPL37, PSMA7, MMS22L, INTS7, DICER1, NUF2, GGTLC2, DDX54, UTP23, ERCC2, POLR3K, SKP2, GGPS1, POLR3E, SFPQ, UQCRC2, NSMCE1, PNN, INTS12, POTEG, SEC13, DR1, SDHD, MRPS5, FPGS, CUL1, LIN52, PPP1CA, RSRC2, SRSF2, DDX21, CPSF1, PSMG3, DCTN6, ATP6V0B, RPS2, SUPT16H, CHERP, CDAN1, MED10, ZMAT5, CSNK2B, GEMIN5, RPS29, SEH1L, TUBG2, POLE, PC, SNAP23, RNPC3, DHFR2, DDX10, CPSF2, PRDM10, HINFP, RUVBL2, FTSJ3, ATP1A1, RAD51, BMS1, IPO9, MED14, FDX2, METAP2, SNAPC4, PSMD11, CDC6, TEFM, WDR77, COX6A1, OSGEP, RNF4, CDK1, SMC5, NUP107, SCD, RABGGTA, CYCS, INTS9, GTF2F1, CCAR1, ARL2, GTF2H4, RGP1, ACTR2, MRTO4, KIF18A, NHP2, ENY2, HJURP, SPRR2G, CDC23, TRMT5, CHD4, NCAPH, SSB, PIK3R4, CXXC1, PSMG1, CDC7, CIAO1, GRWD1, ZNHIT3, FSAF1, EXOSC1, UQCRQ, VHL, NBAS, PSMC6, ACTR10, CLP1, LENG8, UQCRB, MRPL9, PSMC4, PMPCA, E4F1, PTTG1, WEE1, ACTR3, TTC27, TERF1, FBXO5, URI1, TSPYL5, EFL1, GNL2, MFAP1, PTPN23, PISD, SLBP, VPS13D, MED7, RHEB, UBA1, TRAPPC1, U2SURP, EIF6, VPS41, NCAPG2, DYNLL1, EXOC4, PRPF40A, CFAP20, MRPL28, MTG2, COPS2, ECD, CPSF6, MAK16, PCNA, MRPL33, MTPAP, MED12, PRPF39, PSMB3, EXOC5, EEF2, EIF4E, VPS28, SMG7, TOX4, BAP1, NISCH, CPSF4, HSF1, PPP2R1A, GTF2A2, ELP4, IARS2, ALG2, PI4KA, CENPK, DDX18, MRPL21, SNAPC1, SMC6, ZMAT2, NMD3, ICE1, AARS2, RPL32, EIF1, RAC1, FARS2, HNRNPC, TAF12, RPL7, TAF1C, ARPC2, SEC61B, JAZF1, SRP54, LSM10, COA5, PPP1R10, MTBP, WBP11, PPP1R14B, RPS19BP1, COG1, NUP133, DDX39B, GTF2H3, CDCA8, RPS5, STIL, LSM7, ZC3H13, TNNT2, EXOSC2, YARS2, STRIP1, LCE1E, TUBGCP3, NELFE, EIF2B1, MIS18BP1, POP4, SETD2, CCT5, LAMTOR3, DTYMK, BYSL, PHF12, WDR7, RPL8, WDR43, POLR2H, USP5, CHAF1A, DPF2, USP36, MED19, INTS10, ISCU, RPP30, RPS15, GPKOW, SBDS, DNMT1, TSEN54, PSMA6, PCID2, POP7, CENPN, POLR1F, RBM22, CYP4F2, DYNC1I2, SLC39A10, PPIL2, GTPBP4, POLR1H, CDCA5, CRKL, EIF3F, DDX24, CEBPZ, METTL16, RPP38, WTAP, MYO1H, ELP5, ZWINT, HAUS3, SRSF1, UQCRC1, COPE, HSD17B10, RBM8A, UTP4, MRPL18, EEF1G, HTATSF1, SMU1, PRIM1, ARF4, SON, PSMD6, ARCN1, PKM, IFITM3, PRPF31, XRCC3, NDUFA6, PRKRIP1, PNO1, PAK1IP1, DNM2, HAUS6, ZNF207, TUBGCP6, EIF5A, EXOC8, EIF4G2, RPL24, PPIL4, SPDL1, RPTOR, PPWD1, SERBP1, RAD51C, YJEFN3, HMGN2, CACTIN, RABL2A, USP17L5, PIP5K1A, EXOSC7, MRPL23, NDUFB9, MRPL45, MRPL54, SRSF7, VDAC1, RRP9, MAGOH, WDR25, TBC1D28, YBX1, LRRC37B, FBXW11, ILF2, COPB2, RPP40, MZT1, RPA2, VCP, GBF1, RPUSD4, CSE1L, GPX4, LCE3A, EIF3J, RPAP1, THAP1, FAM32A, DDX46, BRCA1, EIF3A, AURKB, THOC6, CHTF8, NUP35, GTF2E1, NOLC1, ZNF658, CCT6A, SMC3, GMPS, MEIOC, TAF7, PSMD14, RUVBL1, POLR3D, GTF3C3, CENPI, RNF40, PSMD8, ANAPC11, CSNK1A1, PPP1R2, NOL7, EWSR1, RPL11, BARD1, PMF1, ZC3H3, EEF2KMT, ALG11, ACO2, ZC3H8, TACC3, NAPG, SACM1L, YJU2B, ABCB7, NUP153, CMTR1, RAD17, RBM39, INTS3, COXFA4, PSMA1, MST1, SAP130, NHLRC2, DDX49, IPO13, ANAPC10, NDUFA8, SSU72, SNRPD3, RBM17, DDN, NOPCHAP1, SAMM50, LST1, ZNF85, ERH, GFER, HIGD2A, TSEN34, RIOK1, EIF2B4, NPAT, PSMA2, BTAF1, UPF2, SEC63, RPL34, RPA3, PSMD1, AIFM1, IFNL2, POLA2, UBA52, CPSF3, UBE2D3, USP10, COPS3, MT1A, MAD2L1BP, EFTUD2, SRFBP1, CLASRP, THAP11, ANLN, PFDN1, TFDP1, INHBE, TTI1, DDX51, CIT, TIMM9, ORC3, EMC3, SRPRA, SNF8, EIF5, CD2BP2, KIF20A, REV3L, RPL18A, MFN2, ZNF593, DHDDS, GAPDH, NUP155, CRCP, DHFR, NFATC2IP, PFN1, ATP6V1C1, AHCTF1, ADAR, CTCF, SF3B4, UBR5, BUB1B, HAMP, SDHAF2, PDRG1, EMC7, PTBP1, ZNF236, ATL2, RPS16, POLR3A, TPX2, PRPF19, MVK, RPN1, GSPT1, DKC1, NKAP, MRPL38, KATNB1, HAUS8, CNIH4, NDUFS2, SKIC8, RPLP0, DAP3, VBP1, CWC25, PSMA3, SS18L2, ZNF830, RPL26, GGTLC1, RPF1, TXN, COX6B1, CAP1, SNRNP48, MCM4, CENATAC, PPIL1, UBC, HSPE1, MRPS10, TP53RK, MCM10, DGCR8, CRIPTO, OLFML3, RPS9, RPL36A, CLEC18C, SDAD1, TSLIG1, RPS3, LTV1, OTOP1, MYBL2, RAB1B, TLN1, DDX27, GINS3, CADM4, PABPN1, SF3A2, UBAP1, RRN3, CDC42, KIF4A, RRS1, DROSHA, NUMA1, MED18, ZPR1, RPL27, RNF168, RPS7, NEDD8, HDAC3, UFM1, TIMM13, RPS14, PPA1, DNM1L, RNF123, NUDCD3, RBBP8, MRGBP, SNRPA1, TGS1, CCDC137, CFDP1, MT1B, TUBB, RFC2, OPA1, DNAJC9, TMED2, ZC3H18
Column: 12864_2021_8129_MOESM1_ESM.xlsx-FiPer_AUC-ensemble_id

Genes (1671): TIPIN, H2AZ1, PNKP, TARS2, SARS2, LRR1, PPP1R10, TARS1, FBL, LIN52, GTF2A2, NUP205, SARS1, CCDC174, TAF1, NOL10, NKAP, KIF4A, CDK9, EXOC1, ECT2, GON4L, NFYB, OSGEP, DNAJC9, PPIL2, LSM7, NUTF2, PPRC1, MRPL9, VPS51, CDK12, MRPL14, SRP68, EXOSC2, TTC27, FOXD4, ARCN1, HSCB, VPS13D, H2BC7, HNRNPU, RPF1, IK, BNIP1, PGD, INTS3, NUFIP1, CARS1, PMPCB, TONSL, SEC61A1, POLA2, TBCC, PDCD7, ISY1, PSMA7, EIF5, PUF60, NCAPH, RFC4, POLR2K, USP39, SPRTN, ATP5MG, PWP2, UTP18, EEF2KMT, TPT1, NUP153, CDC16, TPRKB, NARS1, GAPDH, MCRS1, CDC73, SRBD1, UBTF, NUCLEOLIN, XRCC6, GTF2H2C, RIOK2, WARS2, WARS1, RPS10, RHOQ, ELP6, TBP, SRPRA, RPS12, MED26, RPS19, RBM19, RBM28, PPIL1, RNF123, COX5A, CDC27, RPL22, PSMA5, GTF3C1, SAMM50, PDCD11, RBMXL1, SENP6, TUBA3D, TFAM, LTV1, NAA50, POLD1, SEH1L, CENPA, GAR1, MRPL45, NDUFS5, CDC20, ZNF335, POP7, SNAPC1, FBXO5, SART1, SRP72, MYC, UBB, ROMO1, CENPN, PRIM1, DTYMK, RPL3, DBF4, COPS5, TOMM22, RBM14, NUP62, GSPT1, UBL5, NOL8, NOL11, TMA7, CCDC107, RRP15, PPP1CB, NOLC1, MRPL57, UBE2N, NUDC, COPB2, TOPBP1, BCLAF1, GPN2, ANAPC2, MED17, TRMT10C, NOC2L, EFL1, SYS1, COPE, NFATC2IP, INTS8, BCCIP, TMED2, RPA3, DDX18, UQCRQ, RUVBL2, RPP40, ALG14, TFIP11, NUBP2, WDR43, WDR46, BUB3, RCC1, NDC1, PSMD13, VBP1, NCAPH2, CSTF3, H3C13, ZNF207, PSMD8, CDC7, PTPN23, SF3A3, PSMD12, SNW1, RNF4, MED27, POLR1E, MAT2A, DDX41, MRPL53, PPP2R3C, CTDP1, PREB, RPS13, GEMIN7, RPS23, SNRPE, DUT, PRELID1, RPP21, FDXR, CCNB1, TRAPPC3, TMEM183A, SNU13, DIS3, NOC4L, ANAPC10, WASHC2A, UBA52, MRPS28, VPS25, DCTN5, HSPA5, ALG2, LAS1L, CCT6A, ERCC3, EIF2B2, NAA25, BRF2, H2BC18, HNRNPM, NOP56, URM1, WDR70, WDR82, PSMB2, DBR1, TPI1, CSE1L, IARS1, TSG101, MRPL36, YTHDC1, PAF1, MRPS12, SF3B1, AAMP, KNL1, MRPL50, SMC2, RBM25, RPS2, RACGAP1, PRPF18, NOP58, EWSR1, ATP2A2, VCP, THOC7, OGT, H2BC11, HJURP, RPS4X, ZNF730, XAB2, DNM2, GTF2F2, RNF40, COG1, MCM2, CSTF1, PPWD1, ERCC2, TTF2, NCAPD2, SPCS2, MLST8, UPF1, MTBP, SDHAF2, ZNF830, ORC3, PRPF3, EIF3B, MRPL27, METTL14, AURKAIP1, RPS15, LSG1, ABCF1, PPP4C, INTS7, MST1, TPR, VDAC1, SUDS3, THG1L, HYPK, TAF1C, ELP3, VPS72, GTF3C4, NPM1, PELO, CCNA2, IPO13, PPIE, SEC13, MED9, RFC2, HAUS4, NLE1, PSMD7, PDCD2, MED22, SEC63, POLR3C, SNAPC5, POP4, POTEG, EIF3D, RPL23, MTOR, TUBGCP5, H2BC15, RAD9A, MRPS16, FEN1, YPEL5, LCE2B, SNRPD2, DSN1, CLP1, GPN3, PYURF, USP36, SAP30BP, NRDE2, KANSL3, EMC3, ATP6V1B2, RPL17, BRIX1, PTPA, PPAT, RPL10A, CNOT3, CDC42, DHX8, DDB1, RMI1, SFPQ, ATP6AP2, TINF2, POLR1F, RPL7, SNAPC3, H2AC11, NELFCD, NSF, MCM4, EIF2S1, TRMT112, SRSF2, ACTR6, ATP6V1E1, RPL35, HAUS2, PPP1R8, SF3A2, SRP54, HMGA1, OSBP, MRPS7, SPRYD4, RSRC2, XRCC5, HAUS8, ILF2, CACNB3, ANAPC4, PRMT5, AURKB, PRAMEF18, RHEB, GET3, DNAJC8, SRP14, FXN, TIMELESS, MRPL35, CHMP6, SOWAHC, MRPS35, LONP1, MAP1LC3B, COXFA4, POLR3F, DDX59, NAA20, EIF3E, PNN, NDUFA13, CKAP5, PIK3C3, GTF2E1, RPL26, PGK1, UBR4, RABGGTA, EXOSC1, MED4, RRP9, NUDT21, KIN, TUT1, PPIL4, EFTUD2, CFAP20, THOC5, ATXN10, ESS2, NASP, PABPC1, COG2, CWC22, TTK, POLR1G, CDC123, EIF2B4, PSMB7, MED7, RNF8, UQCRH, CHAF1B, PSMG4, RBM42, THOC3, PSMD3, PNPT1, COX5B, RANGAP1, MRTO4, YARS2, RPS14, CCT8, TRAPPC1, SACM1L, COQ4, ESF1, AFG3L2, TAF5, SOD1, KRR1, TXNL4A, PRRC2A, CHERP, TCP1, TOP2A, NOP14, NOM1, MYBBP1A, HNRNPC, RPL6, DARS1, GTF2F1, VMA12, PSMB6, TRAPPC8, SDAD1, KAT8, ZCRB1, PPP1R7, CWF19L2, HAUS6, YJEFN3, SF3B2, ATP6V1A, CDC6, EXOSC5, CRNKL1, NPLOC4, H3C8, TAF1A, RPS16, MCM3, RPS28, POLR2D, RAD51, H3-4, SCYL1, RRP7A, NOPCHAP1, UBC, CENPC, CPSF3, MLX, EXOC5, RPE, PSMG3, RFC3, BARD1, PDRG1, ZRSR2, ARIH1, RPL36, BORA, MFAP1, SRSF6, UTP20, STX18, TUBG1, COPS3, FSAF1, ATP6V1D, ATP5PD, RPL35A, PCID2, TAMM41, CRLS1, PSMA2, PNISR, COX17, RCC1L, KIF20A, GTF2A1, BOP1, SCFD1, MCM5, RPAP1, SLC39A7, WDR36, AARS2, MCM7, MVK, RPLP1, H2AX, POLR2F, TUBG2, ATP5F1A, USP5, DNAJA3, DDX6, POLR2H, VMP1, HAUS3, DNTTIP2, ELP5, PDPK1, TUBA1B, GMPS, KCNJ12, AGAP6, RNF20, UTP23, CENPL, POLR2I, CENPM, PAFAH1B1, RAN, KRABD5, CDC42SE1, NSUN4, RPS3, POLD3, RAD21, UBA1, RANBP2, BUD13, CCT2, PLK4, H3C11, ANAPC1, SNRPD1, CHMP4B, ORC4, WDR3, PPIA, AHCY, NAA15, KRT86, H2AC6, PA2G4, MRPS11, NDC80, PRDM10, TIMM23, CIAO2B, RAD51C, POLR2G, ZFC3H1, H2AC7, UBA2, DGCR8, ISCA2, CNOT1, WDR75, POU5F1B, VMA22, RPS15A, PPP1R12A, MRPS22, SMC3, PSMD1, MOCS3, COPG1, CCT4, DR1, CPSF4, RPL4, H2BC21, DDX10, PFN1, RPS25, TELO2, EXOSC3, TRAIP, PPP2CA, TUBGCP4, DKC1, EIF3A, SNRNP25, H2BC3, MED29, TIMM10, PRPF6, RAD17, IGBP1, RPS19BP1, KMT5A, TUBB, BIRC5, DDX23, WDR5, IMP3, UFD1, RBM22, BRD8, ALG11, EIF3F, INTS4, GRPEL1, BUB1B, NOP53, FAM32A, THOC2, SLC35B1, ELL, H2BC12, EXOSC4, PRCC, SSB, CCDC137, URB2, USP8, TANGO6, NCAPD3, ATP5PB, UPF2, RTCB, CCT7, CRCP, RPN1, NAT10, PAM16, HSP90B1, SRFBP1, SUPT5H, ARGLU1, H2BC9, COPB1, ABCE1, GTF2E2, RACK1, TIMM9, TSFM, RINT1, EXOSC7, INHBE, RNGTT, VARS1, RNPC3, DDOST, BUD23, SLC9B1, MDN1, GABPA, RSL24D1, TMA16, THAP1, SLBP, TXNL4B, VIRMA, HUWE1, H2AC12, NUMA1, HGS, TTI2, PRC1, RTF1, POLR1H, ECD, LYRM4, ZNHIT2, PCBP2, NAA10, GTF2H4, SNAPC2, CCNK, PPA1, MAD2L2, GOSR2, UQCRFS1, SEC61B, DIMT1, NCBP2, ATF4, ELAC2, SMC4, INO80, TRAPPC11, GTPBP4, TFB2M, UTP11, EIF3H, EAPP, IPO9, TBCB, MEPCE, EIF4B, LCE2A, GUK1, PPAN, CMPK1, POLR2E, NOP9, REV3L, SF3B5, RPL37A, COPZ1, NAA35, PCNA, EIF3I, PRPF4, UTP4, RPP38, PYM1, RBM39, CDCA8, UBAP1, SARNP, SEC16A, MRPL38, ORC6, CCDC86, ELOB, SEM1, EIF4E, POLR3H, TOMM20, ATP6V1C1, HSPA9, RRS1, GTF3C2, RNF113A, PGAM4, FIP1L1, STIL, TAF12, PFDN6, CDC40, NACA, DCLRE1B, CFC1, NAE1, SNAPC4, SNRNP40, DHX37, PC, CENPW, PAXBP1, LCE3A, POLR2B, CCT3, USPL1, CDC37, ACTR10, SNRPG, SYMPK, SRSF11, MAK16, MT1B, EEF1A1, SFSWAP, POTEM, RPN2, SPDL1, TNPO3, SETD1A, RPL27A, LENG8, VPS35, EIF1, CYP4F2, SGO1, HAUS5, GSDMA, PRAC1, EEF1B2, MED30, ARPC4, GJA3, KDM8, CEP131, NXF1, TEFM, COX6A1, SRPRB, PSMC6, C9orf78, KIF11, CDCA5, SNRNP48, UXT, DAD1, ATP6V1F, ATP5F1C, POP5, RPL13, CSNK2B, EIF3G, PSMB3, DYNC1H1, BANF1, CHD4, SPDYE1, TRNT1, HAUS1, DCTN4, AKIRIN2, ACTR2, BCL2L1, DYNLRB1, PSMB4, RAE1, UTP3, RRM1, TFRC, CTR9, MED31, ZNF559, MAX, NPIPA5, CDC5L, SMC6, EIF3M, BPTF, MNAT1, SSU72, AQP7, ATP5F1B, INTS2, NUP160, UBA3, GTF2H3, SNRNP35, SNRNP70, VPS41, LETM1, RTRAF, FNTA, CENATAC, ALG1, NDUFB7, RPAIN, ADSL, TTI1, ACTG1, TBCE, SRSF7, SART3, SBNO1, SDE2, CACTIN, BCAS2, SMC1A, PLA2G10, RPA1, POMP, EXOSC10, CLTC, EXOSC9, RPL7A, SRP19, RBM8A, RAB1B, COPS6, COX7C, TBC1D28, BRD4, EIF4G2, POLR3A, RPS18, OTOP1, SRSF3, ALG13, HYOU1, BRF1, FNBP4, RPL23A, PFDN5, PIP5K1A, MZT1, ADAT3, SLU7, RPL30, MRPS5, WDR12, CSNK1A1, NOB1, ABT1, DDX5, PSMC5, DCTN6, NUS1, BYSL, HAPLN2, PHB2, AARS1, MIS12, RPS6, ELP2, ACTL6A, EIF1AD, EIF2B3, CENPK, SUGP1, SMU1, COG4, CPSF2, METAP1, POLR2L, SEC61G, ISCU, CHEK1, PSMA6, TEX10, INTS9, RNPS1, PRPF40A, MRPL43, ZC3H18, SMG1, PSMC3, EIF1AX, COG3, TRAPPC4, RPSA, SF3B4, AP2M1, PRPF38A, LAMTOR4, TRMT5, SS18L2, DYNC1I2, DDX46, ZNF593, ZCCHC9, TIMM13, TAF2, DHX15, RPAP2, LSM6, TERF1, RPF2, RPL31, RBBP5, NDOR1, KDM2A, DPH3, H2AC16, DHX33, KANSL1, WNK1, DHDDS, PRP4K, ZC3H8, RPS21, KIF23, CHCHD4, RSL1D1, METTL3, PRELID3B, METTL17, TTC1, ESPL1, HMGCR, IMP4, CHMP7, NSL1, SNF8, RPL15, PABPN1, NUDCD3, MBTPS2, GARS1, ILF3, LST1, PMPCA, RASA4, CENPE, ELP4, DAP3, SPOUT1, LILRA6, INCENP, RPL28, ALDOA, BTF3, PCBP1, SNIP1, GEMIN8, ATRIP, SRRM1, UTP6, SKP1, ATP6V0C, NIP7, RPL5, RPL34, SNRNP27, ZBTB11, RAD51D, DNAAF10, SRSF10, ETF1, XRN2, H2AC17, PSMG2, POP1, DONSON, PSMA1, TARDBP, PSMC4, GPN1, PDAP1, PSMD14, PAK1IP1, LSM2, ZMAT2, PISD, TOR2A, GNL3, UTP25, STX5, NOP2, NOC3L, GEMIN4, EIF4G1, TCF7, POLR1B, RPL21, SMC5, PHB1, RPL27, NAPA, EMC7, CMTR1, PGAM1, POLR3K, RBMX2, RPP30, ATP5F1D, SKA1, CPSF6, MED18, TAF6, CYCS, NUP88, PFDN2, TOMM40, EXOSC6, DHX38, WBP11, DDX20, ELP1, NELFA, WEE1, TOP1, PELP1, SMAGP, TXN, TTC4, DDX47, MRPL41, RPL13A, MED14, CDT1, IARS2, MRGBP, DDX11, NOL7, VARS2, PPP1R15B, CDC23, SMG6, MAD2L1, FARSB, SSRP1, CCNH, THOC1, H2AC8, RBM17, RPS7, MMS19, YRDC, PYROXD1, CLASRP, NGDN, CA5A, ALYREF, PRPF8, KIF18A, METAP2, HIRA, DHX16, HSPD1, SNUPN, CPSF1, SHQ1, INTS5, RPS11, GEMIN6, KTI12, PSMC2, CTNNBL1, TRAPPC5, POLR3E, MCMBP, PSMD4, SRCAP, RBBP4, PPIAL4G, SF1, SAP18, RRP1, AHCTF1, UBE2L3, DDX52, PWP1, ACIN1, SCNM1, EP400, DDX51, MIS18BP1, BUD31, PLRG1, NRF1, RBM48, RPL7L1, FARSA, CNN2, EIF6, E4F1, MRPL10, NSA2, EIF2S2, ATP6AP1, COPS4, CADM4, CHMP2A, NUP98, AQR, MRPS10, PGS1, CD8B, YAE1, RPL37, SURF6, RCL1, BDP1, WDR25, SUPT6H, CINP, GINS3, NOP16, DDX27, LUC7L3, CTU2, TADA2A, POLE, GGPS1, RAMAC, TPX2, C19orf53, CLNS1A, MAD2L1BP, SDHD, U2AF2, MFN2, GGTLC1, MT1H, NSMCE3, COPS2, WDR7, NUP214, TRIM48, NUP93, NELFE, PKM, ZBTB35, HNRNPL, POLR2C, PPP1R11, TRA2B, BMS1, MRPS27, UBQLN4, SSBP3, MED20, TAF13, TIMM44, NUP54, ARPC3, LSM3, ELOC, TUBGCP3, USP17L5, INTS11, PCF11, XPO1, TTF1, AATF, YKT6, FCF1, PSMA4, WDR55, U2SURP, MCM3AP, LSM10, WDR33, FDX2, H2BC4, DOHH, LSM4, TOP3A, RPLP0, NPAT, TSEN2, GGTLC2, POLA1, RPAP3, RNMT, GRWD1, RPS29, CLSPN, ZMAT5, KANSL2, HNRNPH1, HMGN2, DHFR, GTF3A, TIMM29, FNTB, MED21, PSMA3, MIS18A, HCFC1, GEMIN5, CDC26, SPTLC1, GFER, KAT5, MVD, TICRR, DPAGT1, SBDS, SRF, COASY, HEATR1, OPA1, CENPT, OSTC, POLR3B, AIRIM, SPC25, DNMT1, MRPS34, ERH, POLR1C, MED28, RBM10, SASS6, GINS4, NOL9, DHFR2, ABCB7, NDUFA11, RPS5, WDR18, SNRNP200, SLC7A6OS, MED8, CEBPZ, GPR61, RPL36AL, H2BC6, ZBTB17, DDX3X, GBF1, PMF1, CHMP3, EIF2S3, ANAPC11, KCMF1, RTEL1, MRPL21, EIF5A, H3-3B, NUP43, ICE1, MRPL24, ATP6V0B, GNL2, DHX9, LSM5, ZNF468, C1QBP, HTATSF1, RPL14, DDX56, SUPV3L1, DENR, COPS8, DMAP1, NOL6, MAGOH, AFG2A, DCTN2, INO80B, NEDD8, TBCA, ZNHIT3, URI1, FTSJ3, TBCD, DDX42, PNO1, SF3B3, RABGGTB, IPO7, MSTO1, MOB4, VPS33A, CIAO3, USP10, NUP133, PKMYT1, UTP15, TIMM22, HMGCS1, ATP6V0D1, TRRAP, NCAPG2, RPL9, TSR1, SPAG5, UBE2I, RRP12, CIAPIN1, GTF3C5, CAP1, POTEI, CDK2, GLE1, POLRMT, LTO1, MRPS23, VPS18, YJU2, PPP1R2, RAC1, EXOC3, CCDC59, GMPPB, DHX36, MRPL34, TBL3, NDUFB3, TFDP1, RPL18A, RPS20, RPTOR, USP37, BANP, MPHOSPH10, ATP5MF, HAUS7, SMARCB1, SMARCE1, MRPS25, COX7B, YARS1, WDR74, DTL, FBLIM1, RRN3, RPL8, SPCS3, EIF4A3, ZNF574, WDR77, MRPL32, TAF8, RBBP8, COA5, OIP5, SRP9, SPC24, TP53RK, PSMB1, NOL12, RPLP2, NCAPG, RPL10, RMP64, ATP1A1, RPL32, MMS22L, TCOF1, SUPT16H, GNB1L, NCBP1, SMNDC1, MRPL37, POLR1A, RPS9, ATP6V1G1, IPO11, SRSF1, CLEC18C, PSMD2, EIF3J, STRAP, HIGD2A, RARS1, CDK7, NELFB, EPOP, PRMT1, SKIC8, LSM11, MRPL55, SUMO2, SDHC, DDX24, PHF5A, NFYC, MTREX, EXOSC8, GTF2H2, FAU, NEDD1, MRPS14, ARMC7, RPP14, SNRPB, BUB1, UGT1A6, NUP155, DNAJC17, PSMC1, TAF1D, POLE2, INTS1, TSR2, HSPE1, CTCF, MTPAP, RPL18, ZPR1, SYF2, EIF2B1, RPS24, CFAP298, SNAPIN, CDC45, PRPF31, TUBGCP6, SNRPA1, BACC1, CIAO1, RBBP6, MARS1, MCM6, EIF2B5, PPP1R14B, TAF7, KPNB1, VPS28, LCE1A, CCAR1, ACTR8, RPL24, UQCR11, NUBP1, TUBA1C, GTF2B, SF3A1, RABL2A, RPA2, NISCH, PSMB5, TIMCC, CHCHD1, LRRC37B, MRPL33, MED11, KLC2, PI4KA, WDHD1, PTCD3, TSEN34, WBP1, SYVN1, UBE2M, NUP107, UBE2D3, SRRT, KRT8, WDR83, ACTR1A, INS, RBX1, SNRPC, NIFK, CELSR2, DDX49, MARS2, HDAC3, RPL12, RBMX, RPL36A, GTF2H1, AFG2B, GINS2, CRIPTO, ZNHIT6, SLC25A3, MED6, H2BC5, MYO1H, DHPS, YEATS2, POM121C, DDX54, PRPF38B, COG8, H2AC20, TAF10, NVL, PES1, TSLIG1, ATP6V1H, ATR, SMR3B, CCT5, TCERG1, HNRNPK, MASTL, EBNA1BP2, CUL1, MAGEA6, RPL38, ORC1, TAF1B, KARS1, CHAF1A, CHTF8, RTF2, IFITM3, SKA3, PLK1, H2AC15, DDX55, ANAPC5, LAMTOR3, TSEN54, H2BC13, ZNF141, AK6, YJU2B, RUVBL1, H2BC8, CAPZB, GPS1, PHAX, LARS1, SNRPF, RPL11, WTAP, ISG20L2, DUXA, EEF2, NMD3, YEATS4, NOP10, TMEM258, ARL2, YBX1, CWC25, SNRPD3, COPA, NDUFB9, YY1, HARS1, RPS8, GNL3L, DDX21, EEF1G, NUF2, PSMD6, CRCT1, NUP85, SON, TRIAP1, NFS1, IFNL2, FDPS, JAZF1, AURKA, CENPI, OXA1L, RIOK1, RFT1, PRPF19, SAE1, TGS1, NDUFAB1, ATP23, MCM10, ZNF492, MRPL49, ZNF407, CDK1, LCE1E, GINS1, DCTN3, MRPS21, RELA, URB1, MT1E, NHP2, METTL16, NRBP1, PPP1CA, SIN3A, HINFP, EIF4A1, GPKOW, SMG5, HRK, RPL19, MRPL4, COQ2, H2AC4, ANKLE2, RFC5, MRPS18A, CEP192, LCE5A, RPS27A, NDUFAF8, PSMD11, XPO5, TUBGCP2, POLD2
Column: 12864_2021_8129_MOESM1_ESM.xlsx-FiPer_Consensus-Gene

Paper: PMC8597285 (part 9 of 11)
